Paper: PMC8170307
Gene lists read by software from the paper's tables and supplementary files (Rummagene). Names were converted to human gene symbols, whatever the organism studied; row order is not kept.

Column: fimmu-12-687673.nxml--Target
Caption: Commercially available purified, carrier-free monoclonal and polyclonal anti-human antibodies ( **Table 1**)  Marker panel (56 antibodies and 2 nuclear stains) for CODEXCD1aCD2CD3CD4CD5CD7CD8CD11bCD11cCD15CD16CD20CD25CD30CD31CD34CD38CD45CD45RACD45ROCD56CD57CD68CD69CD138CD162CD163CD194CD206α-SMAβ-cateninBCL-2CCR6Collagen IVCytokeratinDRAQ5EGFRFoxP3GATA3Granzyme BHLA-DRHoechst 33342ICOSIDO-1Ki-67LAG-3Mast cell tryptaseMMP-9MUC-1OX40PD-1PD-L1PodoplaninT-betTCR-γ/δTim-3VimentinVISTA
Genes (32): EGFR, CD68, TNFRSF8, CD38, CD163, CD274, CD2, MRC1, FUT4, SELPLG, CD34, NCAM1, GATA3, CCR6, CD8A, PTPRC, CD7, B3GAT1, HAVCR2, VSIR, IDO1, TNFRSF4, SDC1, MUC1, CD69, CCR4, PECAM1, CD5, ICOS, CD4, TBX21, MMP9
